Paper: PMC8358431
Gene lists read by software from the paper's tables and supplementary files (Rummagene). Names were converted to human gene symbols, whatever the organism studied; row order is not kept.

Column: fped-09-698261.nxml--Unnamed_0
Caption: used to perform the analysis. The sequencing results of the family are shown in **Table 1**  HLA genotypes of the patient and her parentsHLA-AHLA-BHLA-CHLA-DQA1HLA-DQB1HLA-DPA1HLA-DPB1HLA-DRB1HLA-DRB3HLA-DRB4HLA-DRB5HLA-G
Genes (12): HLA-A, HLA-B, HLA-C, HLA-DPA1, HLA-DPB1, HLA-DQA1, HLA-DQB1, HLA-DRB1, HLA-DRB3, HLA-DRB4, HLA-DRB5, HLA-G
